Source: Rummagene, which extracts columns of genes from supplementary tables. Genes are given as human symbols even where the study used another organism, and not in the table's order.

Genes (6): C4A, CXCL10, C2, CR2, C3, C1R
Column: iovs-66-14-42.nxml-Table-Gene

Paper: PMC12633771
